Paper: PMC9599964
Gene lists read by software from the paper's tables and supplementary files (Rummagene). Names were converted to human gene symbols, whatever the organism studied; row order is not kept.

Column: curroncol-29-00582.nxml--Variants
Caption: KMT2D mutations, 12.8% ARID1A mutations, 12.8% KEAP1 mutations, and 61.5% with DDR gene mutations (**Table 2**)  Co-mutational status for patients with TP53wt and TP53mut in advanced lung cancerBeneficial genesPBRM1Wild typeMutantKRASARID1ASMARCA4DDR pathwayNoxious genesEGFRKEAP1MDM2/MDM4AmplificationNo amplification11q13JAK1/JAK2CTNNB1STK11KMT2DDNMT3APTEN
Genes (11): ARID1A, CTNNB1, DNMT3A, EGFR, KEAP1, KMT2D, KRAS, PBRM1, PTEN, SMARCA4, STK11
